Paper: PMC5369966
Gene lists read by software from the paper's tables and supplementary files (Rummagene). Names were converted to human gene symbols, whatever the organism studied; row order is not kept.

Column: oncotarget-08-16325.nxml--KLFs
Caption: The tree shrew has a closer relationship to humans than rodents. Because **1**  Sequences of Tree shrew KLFsKLF1KLF2KLF3KLF4KLF5KLF6KLF7KLF8KLF9KLF10KLF11KLF12KLF13KLF14KLF15KLF16KLF17
Genes (17): KLF6, KLF3, KLF13, KLF12, KLF1, KLF11, KLF15, KLF14, KLF10, KLF2, KLF8, KLF5, KLF17, KLF9, KLF16, KLF4, KLF7
